Gene lists read by software from the paper's tables and supplementary files (Rummagene). Names were converted to human gene symbols, whatever the organism studied; row order is not kept.

Genes (12): CALCA, CCL2, CCL5, CXCL10, IL10, IL15, IL17A, IL2, IL5, IL6, IL7, IL9
Column: mmc2.xlsx-Sheet1-Supplementary_Table_S1_Cytokines_levels_in_intestinal_tissues_from_individual_mice_in_Figure_1_panel_C_in_ng_ml
Caption: IL-12 (p70), IL-15, IL-17, IP-10, KC, MCP-1, MIP1-α, MIP1-β, MIP-2 and TNF-α (Figure 1C, **Table S1**)  Table S1. Cytokines levels in intestinal tissues from individual mice in Figure 1 panel C (in ng/ml), related to Figure 1

Paper: PMC8609096
